Paper: PMC11841126
Gene lists read by software from the paper's tables and supplementary files (Rummagene). Names were converted to human gene symbols, whatever the organism studied; row order is not kept.

Column: main.nxml-Table_II-Immunohistochemical_marker
Genes (7): CD34 CD68 MITF MME PECAM1 SMN1 SOX10
